Paper: PMC5983877
Gene lists read by software from the paper's tables and supplementary files (Rummagene). Names were converted to human gene symbols, whatever the organism studied; row order is not kept.

Column: pgen.1007371.s017.csv--gene_name
Caption: lowest P-value per SNV-gene associations. The full version of this table is available in **S2 Table**  GTEx annotation results for variants in eQTLs.This table shows SNVs which are significant eQTLs in GTEx [27]. We only report SNV-gene expression associations where the summary statistics pass the significance threshold of α = 10−6. The first four columns represent the region number, SNV, P-value from summary statistics imputation and the P-value in the UK Biobank. The three remaining columns are information extracted from GTEx, with the tissue name, gene name and the P-value of the association between the SNV and the gene expression. For each region, we order SNV-gene-tissue associations according to their P-value. # refers to the region number.(CSV)  Click here for additional data file
Genes (8): CCDC163, DCST2, GPBP1L1, MAST2, PITX1, RAD9A, TMEM69, ZBTB7B

Column: pgen.1007371.s016.csv--Gene
Caption: the lowest conditional P-value as the top variant. All 35 variants are listed in **S1 Table**  GIANT: Detailed results of 35 candidate loci.This table presents details of the 35 candidate loci discovered with summary statistics imputation. Within each candidate locus, we provide for the top variant the imputation results (.imp), along with conditional analysis results (.cond), the UK Biobank replication (.ukbb, whether it replicated or not (replication), and (if available) the exome chip study results (.exome). filename shows the filename of the locus-zoom plot in S7 Fig. SNP.cond.info presents each HapMap SNV used for conditional analysis, including its MAF, LD between the HapMap SNV and the imputed SNV, and a reversed conditional analysis result (HapMap variant conditioned on the imputed SNV). The column Group classifies each row into candidate loci (i) that were reported by [13] already, (ii) that had no reported HapMap variant nearby, (iii) that had at least one reported HapMap variants nearby. The column max.P.cond.hm represents the maximum P-value from a conditional analysis performed with each HapMap variant nearby. P = P-value, N = sample size, r2 = imputation quality, eff = effect size, EAF = effect allele frequency, MAF = minor allele frequency. If a candidate locus was not available in the UK Biobank, we provide a replication for a second variant that is in high LD with the primary variant, hence duplicated region numbers for some candidate loci.(CSV)  Click here for additional data file
Genes (17): BNC2, DCST1, ERC1, H2BC5, HGFAC, IQCK, KDM6B, MAP2K2, MAP3K13, NASP, NCOA6, PDE3A, PHF21A, SERPINA1, SLC1A7, TNS3, TPD52L1
